Paper: PMC8036187
Gene lists read by software from the paper's tables and supplementary files (Rummagene). Names were converted to human gene symbols, whatever the organism studied; row order is not kept.

Column: 12015_2020_10078_MOESM2_ESM.docx-0-Gene
Caption: Supplementary material 2 Primers’ sequences used for Real-Time PCR. The forward and reverse sequences of primers used for RT-PCR to detect a selection of mouse genes are listed in the table. The selected mouse genes are: ACTβ (Actin β), BAX (BCL-2-associated X protein); BCL-2 (B cell lymphoma 2); CCL-2 (Chemokine C-C motif ligand 2); CXCL-10 (Chemokine C-X-C motif ligand 10); HIF-1α (Hypoxia inducible factor 1, alpha subunit); HO-1 (Heme oxygenase 1); IL-6 (Interleukin 6); IL-10 (Interleukin 10); SIRT1 (Sirtuin 1); TGF-β1 (Transforming growth factor β 1); TIMP1 (Tissue inhibitor of metalloproteinase 1); TLR-4 (Toll-like receptor 4); TNF-α (Tumor necrosis factor α). (DOCX 13 kb)
Genes (8): TIMP1 CXCL10 IL6 TLR4 SIRT1 CCL2 BAX IL10
